Paper: PMC12666459
Gene lists read by software from the paper's tables and supplementary files (Rummagene). Names were converted to human gene symbols, whatever the organism studied; row order is not kept.

Column: CAS-116-3352-s004.xlsx-Supple_TableS4-Unnamed_1
Genes (148): ARNT, ATF1, ATF2, ATF4, ATF7, BCL6, CEBPA, CLOCK, CREB5, CTCF, CTCFL, DDIT3, E2F1, E2F3, E2F4, E2F6, E2F7, EGR1, EGR2, EHF, ELF1, ELF3, ELF4, ELF5, ELK1, ELK4, EN1, ERG, ETS1, ETV1, ETV2, ETV4, EWSR1, FLI1, FOXA1, FOXA2, FOXA3, FOXD3, FOXF1, FOXH1, FOXK1, FOXK2, FOXL2, FOXM1, FOXO1, FOXO3, FOXP1, GABPA, GATA1, GATA2, GATA3, GATA4, GATA6, GRHL2, HLF, HNF1A, HNF1B, HNF4A, HOXA10, HOXB4, HOXC9, IRF1, IRF2, IRF3, IRF8, JUND, KLF1, KLF10, KLF14, KLF3, KLF4, KLF5, KLF6, KLF9, LEF1, MAFA, MAFB, MAFF, MAFK, MAZ, MITF, MYB, MYBL1, MYBL2, MYOD1, MYOG, NF1, NFE2L2, NFIL3, NR2C2, NR4A1, NR5A2, PAX3, PBX2, PDX1, PGR, PLXNA2, POU3F2, PPARA, REPIN1, RFX1, RFX2, RFX5, RFX6, RUNX1, RUNX2, SIX1, SIX2, SIX4, SOX10, SOX17, SOX2, SOX21, SOX3, SOX4, SP1, SP2, SP5, SPDEF, SPIB, STAT1, STAT3, STAT4, STAT6, TBX20, TCF3, TCF7, TEAD1, TEAD2, TEAD3, TEAD4, TFE3, TP53, TP73, TRIM63, TRPS1, USF1, WT1, ZIC1, ZIC2, ZIC3, ZNF264, ZNF322, ZNF341, ZNF467, ZNF528, ZNF652, ZNF7
